Paper: PMC12332028
Gene lists read by software from the paper's tables and supplementary files (Rummagene). Names were converted to human gene symbols, whatever the organism studied; row order is not kept.

Column: 41598_2025_14915_MOESM1_ESM.docx-0-Gene_name
Genes (50): ACRBP, ADAMTS17, AGT, AK4, ALDOB, ARG2, ASCL2, C3orf70, CDKN1A, CHL1, CLTRN, CTNNA3, CYS1, DKK3, ELFN1, ERICH5, F12, FAIM2, FFAR4, FOXE1, GAD1, GRIN2D, HCN4, HHATL, HS6ST2, IRF8, KCNAB2, KCTD16, MIOX, MLIP, MRO, MYCN, MYLK3, NHLH2, NSG1, NTN1, OPRD1, PCOLCE2, PDE4B, PLA1A, PPP1R1A, PRIMA1, RASGRP1, RDH10, RNF6, SLC26A4, SLC2A2, TAFA4, TMEM37, TSHR

Column: 41598_2025_14915_MOESM1_ESM.docx-1-Gene_name
Genes (54): ADH6, ANKRD29, ARHGAP22, CALCA, CH25H, CNTNAP5, COL4A3, CRABP1, DAB1, DIO2, EEIG2, ERAP2, FAM107A, FSTL5, FTCD, GABRA1, GLB1L3, IGFN1, IL12RB1, INHBA, ITIH4, KCNH8, LCN10, LIPG, LRRTM2, LY96, MLPH, MUC13, NEFL, P2RX5, PCDH10, PCDH20, PCK1, PDK4, PMAIP1, PON1, PRG4, RGS16, RYR2, SERPINB9, SERTM1, SIX2, SLC18A2, SLC24A3, SPP1, SULF1, SYT1, TMED6, TMEM132C, TMEM45B, TPH1, UNC5D, ZMAT4, ZNF578

Column: 41598_2025_14915_MOESM1_ESM.docx-2-Gene_name
Genes (19): ARG2, ASCL2, CALCA, CDKN1A, CTNNA3, CYS1, GRIN2D, HS6ST2, MLIP, OPRD1, PCOLCE2, PDK4, PON1, PRIMA1, RYR2, SLC26A4, SLC2A2, TAFA4, ZNF578

Column: 41598_2025_14915_MOESM1_ESM.docx-4-SVM-RFE
Genes (18): ADAMTS17, ALDOB, ARG2, ASCL2, CLTRN, CYS1, DKK3, ELFN1, FAIM2, HCN4, HS6ST2, OPRD1, PCOLCE2, PPP1R1A, PRIMA1, SLC26A4, SLC2A2, TMEM37
